Source: Rummagene, which extracts columns of genes from supplementary tables. Genes are given as human symbols even where the study used another organism, and not in the table's order.

Genes (139): SLC25A10, KIF20A, ANKZF1, QSOX1, IDUA, MIF, IDH1, PAXIP1, GALK2, EXT1, PC, MDH1, LDHC, HMMR, GOT2, STC2, GNPDA1, CASP6, ENO1, CDK1, ABCB6, EXT2, PYGB, ERO1A, IRS2, ALDH9A1, ALDOA, GYS1, NT5E, PGLS, ME2, PLOD1, ISG20, AK4, P4HA1, GALK1, PYGL, GUSB, TALDO1, LHPP, HAX1, NSDHL, UGP2, PDK3, CD44, CAPN5, ME1, HS2ST1, PFKP, NANP, HK2, EGFR, NDUFV3, TPST1, ENO2, CHPF, HDLBP, B4GALT4, VLDLR, STMN1, GALE, PPP2CB, NOL3, SLC35A3, AGL, CLN6, MDH2, NASP, SLC25A13, GMPPA, SAP30, GCLC, GPC1, SDC1, PKP2, FAM162A, DSC2, COPB2, PGAM1, MPI, BPNT1, ECD, HSPA5, GMPPB, B3GALT6, AURKA, GNE, KIF2A, PRPS1, HOMER1, RBCK1, TPBG, PMM2, AKR1A1, PSMC4, TGFBI, COG2, RARS1, GOT1, AK3, PAM, GLRX, POLR3K, GAPDHS, DPYSL4, PPIA, ALG1, SOD1, GFUS, PKM, FKBP4, RPE, TPI1, FUT8, P4HA2, KDELR3, DLD, CTH, PHKA2, PGM2, CYB5A, SDC2, SLC16A3, G6PD, GPC4, AGRN, B3GAT3, CHPF2, SDHC, B4GALT1, MET, TXN, ALDH7A1, PLOD2, LDHA, PGK1, GFPT1, ZNF292, MED24
Column: mmc1.xlsx-Table_S8-Unnamed_33
Caption: Supplemental tables

Genes (113): ZNF292, PFKFB3, SLC2A1, AK4, P4HA1, HMOX1, AKAP12, FOXO3, ANKZF1, LDHA, GALK1, IRS2, ALDOC, TPD52, VHL, NOCT, ENO2, ERO1A, CCN1, PGK1, KDELR3, HACL2, TPBG, WSB1, SLC2A3, CSRP2, HDLBP, MAFF, PAM, ENO3, SLC25A1, CAVIN1, VLDLR, ETS1, HK1, MT2A, PFKL, BHLHE40, KDM3A, GRHPR, NDST1, GBE1, ANXA2, CAV1, SDC4, PGM2, SERPINE1, DPYSL4, ENO1, F3, S100A4, SELENBP1, TGM2, PLAUR, ALDOA, SCARB1, PDK3, DUSP1, FAM162A, GAA, NAGK, MT1E, EXT1, HK2, BGN, B3GALT6, PLIN2, GLRX, JUN, P4HA2, PKLR, SLC6A6, JMJD6, TPI1, GPI, GAPDH, MIF, MYH9, GPC1, HEXA, RBPJ, CDKN1C, ISG20, GAPDHS, LDHC, PDK1, UGP2, STBD1, SDC2, PRDX5, NDRG1, STC2, CAVIN3, HSPA5, FOSL2, EGFR, XPNPEP1, PRKCA, NR3C1, SAP30, CASP6, GPC4, TGFBI, GYS1, LOX, NEDD4L, PGM1, FOS, TES, DTNA, ATP7A, CCN2, PFKP
Column: mmc1.xlsx-Table_S8-Unnamed_41; mmc1.xlsx-Table_S10-Unnamed_81; mmc1.xlsx-Table_S10-Unnamed_82
Caption: Supplemental tables

Genes (102): MYD88, TRIM21, NFKBIA, IFIT1, RNF213, STAT2, RIPK1, ISG15, IRF9, PSMB8, BPGM, SOD2, OAS3, ICAM1, OASL, RIPK2, TMT1B, ISOC1, PLSCR1, PARP14, PSMA3, TXNIP, IFI44L, TRIM26, IFI30, DDX60, CD274, TOR1B, OGFR, MT2A, LGALS3BP, TNFAIP2, EIF2AK2, HLA-DRB1, CMTR1, STAT1, WARS1, IRF2, TDRD7, C1R, VAMP8, NFKB1, TAP1, RNF31, CASP4, CASP7, STAT3, SAMHD1, TAPBP, RAPGEF6, HLA-A, MVP, TRIM25, NUP93, PSMA2, PTPN1, IFI44, PNP, NMI, IFIT3, PNPT1, ISG20, FAS, PFKP, PTPN2, HLA-DMA, IFITM3, PSMB9, BST2, CFB, PSME1, PSME2, UPP1, TRAFD1, CASP3, HELZ2, NCOA3, IFIT2, PTPN6, CASP1, SRI, HLA-B, UBE2L6, LAP3, SPPL2A, PLA2G4A, PSMB10, IFI35, B2M, MX1, PARP12, CASP8, IFITM2, ADAR, SP110, PSMB2, PML, RBCK1, CD40, ZNFX1, MTHFD2, NAMPT
Column: mmc1.xlsx-Table_S8-Unnamed_49
Caption: Supplemental tables

Genes (106): TMBIM6, COMT, HACL1, CBR1, PC, ACOX1, ACOX3, NDRG2, GCLC, APOE, JUP, TKFC, DHPS, POR, LONP1, PDLIM5, PTGES, IDH1, CAT, ATP2A2, MTHFD1, HMOX1, FAS, MCCC2, BLVRB, PTS, CA2, FAH, MPP2, EPHX1, PAPSS2, PMM1, ABHD6, UGDH, MT2A, ADH5, PPARD, AKR1C3, ALDH9A1, BPHL, CASP6, CYP2J2, ALAS1, GSTM4, MAOA, SLC12A4, HPRT1, DHRS1, TPST1, EPHA2, NMT1, TMEM97, ACP2, ELOVL5, BCAR1, AP4B1, GSTT2, BCAT1, ACP1, LPIN2, NFS1, SSR3, ECH1, NQO1, NPC1, PEMT, TNFRSF1A, DDT, DCXR, SHMT2, ETFDH, AHCY, SPINT2, ASL, SLC1A5, CNDP2, ITIH4, SLC6A6, KYNU, SAR1B, ALDH2, PSMB10, PYCR1, ACO2, CROT, PGRMC1, DHRS7, PLG, CFB, GART, SLC35B1, DDAH2, PGD, PTGES3, CDA, KARS1, MARCHF6, SERPINE1, RETSAT, PTGR1, CYFIP2, GSTO1, GSS, UPP1, GSR, CYB5A
Column: mmc1.xlsx-Table_S8-Unnamed_57
Caption: Supplemental tables

Genes (58): MYC, SGMS2, ADRM1, BST2, P2RX4, CD40, PSEN1, EMP3, IL7R, GNA15, LYN, TLR3, ATP2B1, EIF2AK2, TAPBP, LDLR, SLC31A1, ATP2A2, CD70, ABI1, OSMR, DCBLD2, AXL, CD14, NAMPT, ITGB8, NMI, SLC7A1, RAF1, TNFSF9, ICAM1, GNAI3, PVR, SRI, IL1B, RHOG, MMP14, RIPK2, ATP2C1, NFKBIA, PLAUR, SELENOS, NFKB1, AHR, KIF1B, F3, RELA, CD55, MET, CD82, TPBG, ITGA5, IL18, SERPINE1, ACVR1B, PTPRE, ABCA1, TIMP1
Column: mmc1.xlsx-Table_S8-Unnamed_65; mmc1.xlsx-Table_S10-Unnamed_105; mmc1.xlsx-Table_S10-Unnamed_106
Caption: Supplemental tables

Genes (65): RAB4A, CCND1, GNAI3, FADS1, B2M, STK39, NGLY1, TPD52, GPD1L, UAP1, PIAS1, TNFAIP8, ZBTB10, ITGAV, VAPA, ACSL3, AKT1, TMEM50A, XRCC5, H1-0, HMGCS1, DHCR24, XRCC6, SEC24D, SPCS3, PGM3, CENPN, IDI1, SLC26A2, SCD, ACTN1, CAMKK2, ELOVL5, KRT8, INPP4B, UBE2J1, AKAP12, NCOA4, RRP12, TSC22D1, ZMIZ1, FKBP5, B4GALT1, SRP19, DBI, CDK6, MYL12A, SORD, ALDH1A3, IQGAP2, NDRG1, PTK2B, SLC38A2, SMS, ABCC4, LMAN1, PLPP1, ADRM1, UBE2I, PDLIM5, GSR, ADAMTS1, RPS6KA3, PA2G4, APPBP2
Column: mmc1.xlsx-Table_S8-Unnamed_73
Caption: Supplemental tables

Genes (184): KPTN, ARHGAP5, KIF11, RASA2, PCNT, FGD4, CDC27, CLASP1, RASAL2, ABR, DST, TUBGCP2, ARHGAP29, ARFGEF1, FLNA, MYO1E, CDC42EP1, TTK, DYNLL2, TPX2, WASL, ESPL1, LRPPRC, SOS1, PXN, NEDD9, TIAM1, CLIP1, SMC1A, NIN, OPHN1, ARHGDIA, SYNPO, NUSAP1, CSNK1D, LLGL1, MAPRE1, RALBP1, ARHGAP4, CLIP2, ARFIP2, CDK1, SPTAN1, KIFAP3, MID1, SMC3, CEP250, PALLD, KIF4A, HOOK3, NEK2, PDLIM5, TUBGCP6, TRIO, RFC1, KIF5B, NCK2, STAU1, DYNC1H1, KIF2C, RACGAP1, CENPE, PREX1, VCL, UXT, BUB1, RANBP9, CKAP5, CYTH2, RICTOR, NF1, CNTRL, CDC42, CCDC88A, KATNA1, TUBD1, CDC42EP2, MYH9, ROCK1, ARF6, KIF22, DLG1, DOCK4, YWHAE, INCENP, SHROOM2, SAC3D1, MAP1S, WASF2, MYH10, BIN1, FGD6, PPP4R2, ABI1, EZR, PCGF5, PRC1, ATG4B, ARHGEF12, TBCD, RAPGEF6, KIF23, TUBA4A, CEP57, WASF1, LATS1, EPB41, CNTROB, CAPZB, ANLN, GSN, BCR, SUN2, SASS6, KIF15, FSCN1, DOCK2, ARHGEF7, PAFAH1B1, ARHGAP10, CCNB2, CDC42BPA, SPTBN1, CEP192, MARCKS, PCM1, CEP131, TUBGCP3, BCAR1, SSH2, KNTC1, GEMIN4, ABL1, EPB41L2, CENPF, NUMA1, CDK5RAP2, CD2AP, ITSN1, LMNB1, SEPTIN9, NOTCH2, MID1IP1, TAOK2, ARL8A, ALMS1, PKD2, SMC4, NDC80, KATNB1, RABGAP1, APC, AKAP13, CDC42EP4, AURKA, DLGAP5, RHOF, CTTN, KIF3B, TSC1, RAB3GAP1, MYO9B, KIF20B, ARHGEF2, ARHGEF11, FARP1, RASA1, BIRC5, HDAC6, RHOT2, FLNB, ECT2, KLC1, ACTN4, TOP2A, KIF1B, ALS2, ARAP3, ARHGAP27, MAP3K11, NCK1, TUBGCP5, PLK1, STK38L
Column: mmc1.xlsx-Table_S8-Unnamed_81
Caption: Supplemental tables

Genes (163): SLC7A5, PRC1, TTK, CUL5, KNL1, AURKA, STAG1, H2AZ1, SMARCC1, MARCKS, LBR, KIF2C, ABL1, CBX1, ARID4A, MKI67, NEK2, CDC45, MCM5, TNPO2, RBM14, GSPT1, TACC3, KPNB1, TOP2A, RAD54L, TPX2, CCND1, LIG3, E2F4, CUL1, POLE, MTF2, UBE2C, SMC1A, HNRNPU, CENPE, MYC, SNRPD1, RPS6KA5, NUCLEOLIN, CKS2, KIF5B, PURA, BUB3, SLC12A2, SRSF2, ESPL1, SRSF10, MAP3K20, PAFAH1B1, CHAF1A, MNAT1, HMMR, BIRC5, SMAD3, E2F3, CDKN3, POLA2, PLK1, SLC7A1, BUB1, YTHDC1, UPF1, E2F1, HIRA, MCM6, NUP98, KATNA1, NASP, MAPK14, TRA2B, ORC5, SMC2, CUL4A, HNRNPD, MAD2L1, RAD23B, UBE2S, KIF20B, ATRX, CDK4, CDC20, MT2A, PRMT5, H2AX, DBF4, CCNT1, HUS1, PTTG1, PBK, SMC4, NDC80, CCNA2, DKC1, KIF4A, TLE3, PLK4, KIF15, PML, GINS2, KPNA2, SRSF1, XPO1, G3BP1, KIF22, DTYMK, EZH2, MCM2, NOLC1, HMGN2, TMPO, ODF2, CDC27, CDC7, DMD, AURKB, PRP4K, JPT1, ILF3, DR1, WRN, NUSAP1, TGFB1, KIF23, TFDP1, KIF11, UCK2, CUL3, SLC38A1, MCM3, RASAL2, NOTCH2, STMN1, EWSR1, CCNB2, NUP50, PRIM2, NSD2, RPA2, TOP1, RBL1, HSPA8, CTCF, CHEK1, LMNB1, CDK1, HMGB3, INCENP, CENPF, SFPQ, SYNCRIP, ORC6, MYBL2, RAD21, NUMA1, PDS5B, SQLE, CHMP1A, HMGA1, SAP30, RACGAP1, DDX39A
Column: mmc1.xlsx-Table_S8-Unnamed_89; mmc1.xlsx-Table_S10-Unnamed_17
Caption: Supplemental tables

Genes (179): ORC6, CNOT9, PRIM2, RAD51C, STMN1, DNMT1, TMPO, HMGB2, CDC20, NOLC1, SPC24, NME1, CDKN3, RFC3, MCM7, RAD50, CDK4, NUP205, ANP32E, POLD1, USP1, PTTG1, KIF22, CKS2, DLGAP5, MAD2L1, ASF1B, UNG, EXOSC8, TP53, DSCC1, KPNA2, XRCC6, RBBP7, SNRPB, PDS5B, H2AX, BIRC5, HNRNPD, GINS4, TFRC, PAN2, SSRP1, NOP56, MELK, BUB1B, TK1, CCNB2, PRKDC, TUBB, SMC4, CTCF, TRIP13, PPP1R8, SYNCRIP, EZH2, NUP153, POLD2, MCM3, UBE2T, ESPL1, DCLRE1B, POLD3, DDX39A, TIMELESS, SMC1A, GINS1, MKI67, SHMT1, PNN, LYAR, JPT1, POLE4, NAP1L1, HMGB3, ATAD2, RAD21, XPO1, HMMR, CCNE1, PSIP1, LIG1, MCM5, PRDX4, PHF5A, PAICS, CENPE, CSE1L, WEE1, SMC3, NUP107, MYC, SPAG5, CIT, LMNB1, UBE2S, CBX5, DIAPH3, KIF2C, GINS3, RNASEH2A, RAD51AP1, DCK, RFC2, MCM6, ASF1A, RFC1, RACGAP1, NCAPD2, UBR7, MTHFD2, ZW10, CDK1, MSH2, DEK, HUS1, MCM4, MRE11, KIF4A, IPO7, CHEK1, CTPS1, HMGA1, MLH1, RAD1, FASTKD4, GSPT1, DUT, MYBL2, SRSF1, ILF3, NASP, STAG1, PLK4, PLK1, CDCA8, SRSF2, TOP2A, RPA2, EIF2S1, KIF18B, PCNA, PMS2, ORC2, RRM2, RPA1, AURKB, CENPM, DCTPP1, NBN, AK2, CHEK2, ING3, MCM2, POLA2, NUDT21, H2AZ1, POLE, LUC7L3, POP7, PA2G4, EED, NAA38, SMC6, MMS22L, TACC3, AURKA, RPA3, LBR, TRA2B, SPC25, CDKN2A, RANBP1, HELLS, TUBG1, BRMS1L, PSMC3IP, PRPS1, RAN
Column: mmc1.xlsx-Table_S8-Unnamed_97; mmc1.xlsx-Table_S10-Unnamed_9
Caption: Supplemental tables

Genes (196): USP1, APEX1, PABPC1, BUB3, RPS2, CNBP, C1QBP, PSMA2, GLO1, HDGF, CDK2, MRPS18B, SRSF2, EIF3J, EIF3B, EPRS1, EIF3D, PSMB2, VDAC3, NOLC1, SNRPB2, GSPT1, PHB2, AIMP2, NDUFAB1, RPS6, CCT2, SRSF3, IARS1, HPRT1, TXNL4A, CCT5, ABCE1, RPS3, RPL6, NOP16, NOP56, PSMA6, RFC4, CBX3, DDX18, COPS5, CSTF2, MYC, RPS10, PA2G4, MCM7, CANX, XRCC6, MCM4, SSBP1, SRM, EIF4G2, SSB, ACP1, CDC45, RPL18, DDX21, VDAC1, PRPF31, MRPL9, PPM1G, G3BP1, CCT7, PCBP1, UBE2E1, CCNA2, FBL, GOT2, RANBP1, UBE2L3, MCM6, MRPL23, LSM7, VBP1, H2AZ1, RUVBL2, PRDX3, HDAC2, PSMC6, PSMA7, PSMA1, HNRNPC, TARDBP, STARD7, ERH, CDK4, DEK, RPL34, POLE3, PSMD14, LDHA, CAD, RPL14, HNRNPU, PSMD8, SNRPA1, POLD2, EEF1B2, HNRNPA2B1, TCP1, CTPS1, XPO1, FAM120A, TFDP1, TOMM70, PSMC4, PWP1, HSPE1, SERBP1, SRPK1, ILF2, RAD23B, HNRNPA3, SMARCC1, HNRNPD, PPIA, RSL1D1, HDDC2, EXOSC7, SNRPA, PSMD1, SET, DHX15, MAD2L1, PGK1, EIF2S1, NME1, EIF4E, COX5A, CLNS1A, CDC20, RRM1, NCBP2, MCM2, NCBP1, SF3A1, RNPS1, DUT, SNRPD2, KPNB1, CYC1, KPNA2, SRSF7, ETF1, LSM2, CCT4, YWHAE, EIF4A1, IMPDH2, SYNCRIP, AP3S1, XPOT, SLC25A3, PCNA, KARS1, PABPC4, HNRNPA1, TRA2B, TRIM28, RPL22, RAN, SNRPD1, RPS5, NHP2, PRDX4, ORC2, PTGES3, EIF1AX, TUFM, MCM5, PRPS2, EIF2S2, CCT3, HSPD1, TYMS, YWHAQ, SRSF1, U2AF1, NPM1, EIF4H, SNRPD3, PSMA4, SF3B3, PSMD7, PSMD3, RPLP0, UBA2, NAP1L1, HSP90AB1, PSMB3, RRP9, GNL3, RACK1, CUL1, HNRNPR
Column: mmc1.xlsx-Table_S10-Unnamed_1
Caption: Supplemental tables

Genes (54): CBX3, LAS1L, HK2, PPAN, IMP4, RABEPK, RRP9, MYBBP1A, MRTO4, RCL1, IPO4, EXOSC5, NOLC1, TCOF1, MYC, NOC4L, NOP16, FARSA, PES1, HSPD1, MCM5, NDUFAF4, TMEM97, PLK4, NIP7, UNG, DCTPP1, NOP2, WDR43, SORD, NOP56, SRM, PRMT3, HSPE1, TFB2M, DDX18, RRP12, CDK4, FASTKD4, SLC19A1, MAP3K6, PA2G4, UTP20, NPM1, GRWD1, PLK1, MPHOSPH10, PUS1, SUPV3L1, GNL3, AIMP2, MCM4, BYSL, WDR74
Column: mmc1.xlsx-Table_S10-Unnamed_25
Caption: Supplemental tables

Genes (129): SDCBP, FEN1, BCAM, GTF2H1, RRM2B, RFC2, TAF12, GTF2F1, TK2, ERCC4, ERCC2, RPA2, ERCC3, POLR2E, POLR2F, DDB2, NCBP2, MPG, DAD1, BCAP31, POLB, TYMS, SUPT5H, ARL6IP1, NUDT21, ALYREF, AK3, UMPS, POLD1, NELFE, POLR2J, ZWINT, ADRM1, DCTN4, ELL, SSRP1, SRSF6, GTF2B, TAF6, SURF1, ERCC1, STX3, SMAD5, SUPT4H1, GPX4, POLL, POLR1D, RFC5, GTF3C5, NELFB, TARBP2, TAF10, POLR1C, CLP1, USP11, TSG101, IMPDH2, NME4, ADCY6, POLR2A, NME3, DUT, RNMT, HPRT1, NT5C3A, GSDME, POLA1, SNAPC4, POLR2K, SF3A3, POLA2, XPC, BOLA2, POLR2D, CSTF3, NPR2, POLR3C, ADA, GTF2A2, POLD4, TMED2, NFX1, NT5C, LIG1, GTF2H3, POLR2C, CDA, PCNA, PRIM1, NELFCD, CANT1, VPS28, MPC2, MRPL40, EDF1, SAC3D1, RPA3, GMPR2, ERCC5, PNP, GUK1, POLR2G, POLD3, UPF3B, EIF1B, AAAS, RFC4, CETN2, DGCR8, DGUOK, VPS37B, GTF2H5, DDB1, RFC3, ITPA, SEC61A1, AK1, POM121, RALA, RAE1, POLE4, NUDT9, POLR2H, RBX1, ELOA, TAF9, NME1, TP53, APRT
Column: mmc1.xlsx-Table_S10-Unnamed_33
Caption: Supplemental tables

Genes (79): ABCB4, ABCB9, ERCC1, VPS4B, IDH2, GSTK1, PEX5, ERCC3, MSH2, IDI1, CAT, YWHAH, ECH1, PEX14, CLN8, CLN6, ABCC5, PEX6, ACOX1, NUDT19, CNBP, RETSAT, PABPC1, SEMA3C, MLYCD, SLC25A19, RDH11, PRDX1, ISOC1, SIAH1, IDE, SMARCC1, ALB, SOD1, FIS1, MVP, FABP6, PRDX5, TSPO, SLC25A17, ELOVL5, FADS1, ALDH9A1, SOD2, HSD17B11, SLC27A2, CRABP2, GNPAT, CADM1, EHHADH, ITGB1BP1, SCP2, PEX13, SLC25A4, HRAS, PEX11B, ACSL4, DHCR24, LONP2, BCL10, CTPS1, ABCD3, FDPS, ACSL1, CRAT, SLC35B2, TOP2A, ECI2, ACOT8, STS, ACAA1, DHRS3, CTBP1, IDH1, CDK7, ABCD1, HSD17B4, HMGCL, EPHX2
Column: mmc1.xlsx-Table_S10-Unnamed_49
Caption: Supplemental tables

Genes (39): ANP32E, ATP7A, RAB14, TMX1, CLTA, VAMP7, PPT1, DST, SOD1, CLN5, LAMP2, TOM1L1, KIF1B, YIPF6, EGFR, TPD52, AP2B1, MAPK1, CD63, MON2, NAPA, ATP1A1, LMAN1, COG2, OCRL, IGF2R, ARFGEF1, GOLGA4, CTSC, SEC24D, SCRN1, TMED10, SEC22B, SEC31A, AP3B1, NAPG, RER1, GLA, ZW10
Column: mmc1.xlsx-Table_S10-Unnamed_57
Caption: Supplemental tables

Genes (87): MCL1, GFPT2, TAP1, RELA, YRDC, PLAUR, SMAD3, CD44, IRS2, MYC, REL, SDC4, NFKB2, BHLHE40, STAT5A, DENND5A, PLPP3, NFKBIA, PTPRE, TNIP2, TANK, NAMPT, FOSL2, JUNB, SERPINB8, IL6ST, KYNU, DUSP1, CCND1, TGIF1, IL7R, MARCKS, LAMB3, TNIP1, PTX3, TRIP10, ZBTB10, CCN1, TNFSF9, LDLR, MAP2K3, RHOB, PDLIM5, PFKFB3, RIPK2, TRAF1, ICAM1, SQSTM1, IL18, DNAJB4, PLAU, SLC2A6, MAFF, F3, IL1B, TNFAIP2, SOD2, TUBB2A, FOSL1, NFKB1, IFIT2, PER1, RELB, ATP2B1, PANX1, BIRC2, B4GALT5, RIGI, SLC2A3, EIF1, CEBPB, EHD1, CCNL1, TNFAIP8, TSC22D1, SERPINB2, NFKBIE, FOS, ABCA1, NFAT5, PHLDA1, LITAF, SERPINE1, DUSP4, PHLDA2, JUN, B4GALT1
Column: mmc1.xlsx-Table_S10-Unnamed_65; mmc1.xlsx-Table_S10-Unnamed_66
Caption: Supplemental tables

Genes (124): NDUFS1, ACAA2, ATP5PB, HADHA, ATP5F1B, PHB2, COX8A, CYC1, UQCRFS1, MFN2, ACADM, ETFB, ETFA, MDH2, SDHA, PDHA1, ACAT1, VDAC3, NDUFA6, SLC25A4, ATP5F1C, NDUFA9, MRPS11, NDUFS2, IDH3A, ATP5F1A, RHOT2, NDUFS7, VDAC1, SLC25A11, GOT2, COX7A2L, POR, ACADSB, HTRA2, PMPCA, MDH1, NDUFS4, FDX1, NDUFC2, SLC25A5, NDUFS6, SUCLG1, CYB5R3, CS, PDHX, GPX4, DLST, TCIRG1, ECHS1, SUCLA2, MRPS22, UQCRC2, HADHB, ETFDH, SLC25A6, CASP7, NDUFS3, VDAC2, ATP6V1G1, UQCRC1, DLD, ECH1, PDHB, NNT, TOMM70, SLC25A12, ECI1, IDH3G, ACO2, ATP5MF, ATP5PO, ATP1B1, ATP5MG, PRDX3, ACADVL, UQCRQ, MGST3, COXFA4, AFG3L2, FH, SLC25A3, ATP5F1D, UQCR10, UQCRB, NDUFA8, DECR1, SDHC, COX15, NDUFB5, ATP6V0C, NDUFB1, SUPV3L1, HSPA9, OGDH, IMMT, BDH2, NDUFV1, TIMM13, ISCU, POLR2F, BCKDHA, CYB5A, SLC25A20, LDHA, SDHB, NDUFB3, ALDH6A1, GLUD1, MTX2, UQCRH, DLAT, HSD17B10, ATP5MC1, COX6C, GPI, IDH2, PDP1, MRPL11, ATP5F1E, LDHB, GRPEL1, ATP6V1C1, AIFM1
Column: mmc1.xlsx-Table_S10-Unnamed_73
Caption: Supplemental tables

Genes (54): LONP2, NPC1, BCAR3, NEDD4, ACSL1, PEX13, SOD1, RXRA, PNPLA8, CROT, ABCD1, PAOX, PXMP2, GCLM, GNPAT, ABCA3, CAT, SLC27A2, ABCD3, FADS1, IDH2, FDXR, FADS2, PHYH, PEX16, EPHX2, HSD17B4, MLYCD, HSD17B11, PEX1, SLC29A1, RETSAT, NUDT12, EFHC1, PECR, SCP2, PEX6, SLC35B2, APOA1, ISOC1, GSTK1, PFKM, PRDX5, HACL1, LIPE, RBP1, PEX11G, IDH1, ABCA1, DHCR24, PEX19, OPTN, ALDH9A1, IDI1
Column: mmc1.xlsx-Table_S10-Unnamed_89; mmc1.xlsx-Table_S10-Unnamed_90
Caption: Supplemental tables

Genes (54): C3, WDR1, ISCU, CTSB, PLAT, RAC1, PLAU, PEF1, CD9, APOA1, CSRP1, TFPI2, C1R, FN1, S100A1, SERPINB2, CTSH, LTA4H, LRP1, ITGA2, THBS1, CFB, CPQ, MMP1, MSRB2, PREP, TIMP1, FYN, LGMN, MAFF, RABIF, SERPINA1, ADAM9, CAPN2, SERPINC1, LAMP2, GSN, GDA, GNB2, A2M, GNG12, PLG, SIRT2, TF, CAPN5, MMP14, ARF4, USP11, F3, S100A13, ANXA1, SERPINE1, SPARC, CRIP2
Column: mmc1.xlsx-Table_S10-Unnamed_97; mmc1.xlsx-Table_S10-Unnamed_98
Caption: Supplemental tables

Genes (103): ISG15, PNP, IFIT1, CMTR1, PSMB10, CASP4, IFITM2, PSMB2, CASP8, TRIM25, PSME2, BPGM, MX1, IFIT3, NMI, B2M, CD40, TRIM26, PTPN1, CASP7, NCOA3, C1R, ICAM1, PLSCR1, SP110, PSMB9, IRF9, LAP3, PTPN6, RIPK2, CASP3, ISG20, TNFAIP2, OASL, IFI30, TRAFD1, HLA-DMA, TRIM21, IFIT2, RNF213, RNF31, UBE2L6, TAPBP, IFITM3, PSMA3, IFI44, HLA-DRB1, MYD88, PSME1, FAS, OGFR, VAMP8, BST2, ISOC1, WARS1, HELZ2, STAT3, TXNIP, PFKP, CFB, PLA2G4A, NAMPT, PNPT1, LGALS3BP, CD274, IFI44L, RIGI, TAP1, CASP1, NFKBIA, PSMB8, HLA-A, PML, PSMA2, ZNFX1, PARP12, ADAR, SOD2, IFI35, UPP1, IRF2, DDX60, TOR1B, HLA-B, NFKB1, MTHFD2, RBCK1, SPPL2A, PTPN2, OAS3, TDRD7, SAMHD1, RIPK1, RAPGEF6, NUP93, PARP14, MVP, EIF2AK2, MT2A, STAT1, SRI, TMT1B, STAT2
Column: mmc1.xlsx-Table_S10-Unnamed_113; mmc1.xlsx-Table_S10-Unnamed_114
Caption: Supplemental tables

Genes (42): BUB1B, NRBP2, BUB1, AURKB, LIMK1, PBK, CDK6, NEK9, PLK1, DCLK1, BCKDK, TP53RK, MYT1, SRPK1, VRK2, PAK4, RIOK3, IGF1R, BMPR2, NRK, CDK2, GSK3B, CSNK1A1, BMP2K, CIT, MAP3K2, CHEK1, RIOK1, SCYL2, ABL2, DAPK1, FGFR1, AXL, CDK16, CLK4, EGFR, CDK5, MARK3, TTK, MAP2K7, IRAK4, PASK
Column: mmc2.docx-0-kinase
Caption: Supplemental data

Genes (6): RIOK3, CLK4, DAPK1, PASK, MYT1, AKT2
Column: mmc2.docx-1-kinase
Caption: Supplemental data

Paper: PMC10652129 (part 2 of 2)
